Source: Rummagene, which extracts columns of genes from supplementary tables. Genes are given as human symbols even where the study used another organism, and not in the table's order.

Genes (6): CD14, CD36, CEACAM8, FUT4, GYPA, PTPRC
Column: jci-134-180738-s232.pdf-149-CD163

Genes (5): CD14, CEACAM8, FUT4, NCAM1, PTPRC
Column: jci-134-180738-s232.pdf-152-CD19

Genes (37): APLP1, ASXL1, ATP1A3, ATXN3, BRD10, C8orf34, COL1A2, DDX20, EPB42, FCN2, FILIP1, GIMAP1, GMEB2, GRM4, IFNG, KRAS, LAMB2, LDHD, MAST4, MGAT4C, MGAT4D, NBEAL1, NRAS, NSD1, PIR, PRSS3, PTPN11, RIOX1, ROCK2, SRSF2, TET2, TMEM247, TNFRSF10A, TULP2, ZFHX4, ZPLD1, ZRANB2
Column: jci-134-180738-s232.pdf-166-Unnamed_1

Genes (42): ACCS, ADAMTSL2, ALDH1A2, ANK1, APPL1, ARSI, ASXL1, C1orf185, CBL, CCDC80, CDH13, CENPB, CFAP221, CFTR, COL5A3, DNAH9, DOHH, E2F3, EMILIN3, FMN2, FOS, FOXO1, FSCB, FSIP2, KANK4, MEGF6, MPL, MRGPRE, NF1, NPR1, NRAS, PSMB5, RIMS1, RSPO2, SETBP1, SRSF2, ST14, TET2, TRIP11, TUSC1, UPF3A, ZNF318
Column: jci-134-180738-s232.pdf-167-ADAMTS20

Genes (44): AHNAK, ASXL1, C10orf71, C1QTNF6, CABP2, CACNA1B, CACNA1S, CDH19, CHRNA6, DNAH8, ERICH3, ETV6, FAT4, HNF1B, INO80B, IRAK4, KRAS, LMO7, MARCHF11, MGA, MND1, MPL, NEK4, NLRP10, NLRX1, NRAS, PCDHGA1, PDZRN4, PIWIL1, PRAMEF12, PRDM7, RIT1, SETD1A, SLC25A34, SRCAP, SRSF2, TET2, TNFAIP3, TPPP, TSHZ1, TUBGCP6, UNC79, UNC80, VAV3
Column: jci-134-180738-s232.pdf-168-ILDR1

Genes (41): ACMSD, ALOX15, ARHGAP11A, ASB5, ASXL1, CBL, CDK14, CSF3R, CTNNA2, CUX1, DNAH9, DPP3, ERFE, EYS, EZH2, GATB, KCNC3, KRT16, LCT, MUC22, MUC4, NPAS2, NRAS, PRSS3, RADIL, RPTN, RRBP1, RXRB, SCNN1G, SLC46A2, SMAD1, SP140, SRSF2, TET2, TMC8, TTC39B, UBN1, UGT1A8, USH2A, VAX2, ZDHHC11
Column: jci-134-180738-s232.pdf-169-ASXL1

Genes (17): ACSF3, ALG14, ASXL1, DAZAP2, FGF20, KRT28, KRT34, LRP1, MAP1B, MMP12, NBPF3, PRMT2IP, SRSF2, UBA2, UGDH, USP29, ZSWIM8
Column: jci-134-180738-s232.pdf-170-DEFB105A_DEFB105B

Genes (29): ASXL1, ATXN3, CACNA1B, CACNA1S, COL1A2, EPB42, ERICH3, FAT4, FCN2, FILIP1, GIMAP1, GMEB2, IRAK4, KRAS, MGAT4C, MND1, MPL, NRAS, NSD1, PRAMEF12, PTPN11, RIOX1, ROCK2, SLC25A34, SRCAP, TET2, TMEM247, TULP2, VAV3
Column: jci-134-180738-s233.xlsx-Figure_4A-Unnamed_1

Genes (5): DEFA1, DEFA3, LYZ, S100A8, S100A9
Column: jci-134-180738-s233.xlsx-Suppl_Fig_5_B-Unnamed_18

Paper: PMC11563679
